Source: Rummagene, which extracts columns of genes from supplementary tables. Genes are given as human symbols even where the study used another organism, and not in the table's order.

Genes (152): KCTD17, ZC3H12B, XIAP, RAPGEFL1, UBOX5, TRIM37, C17orf75, RANGAP1, RALGAPA1, UBR7, GALR2, MXRA7, CSDC2, SPATA7, FTSJ1, ACOT9, CBX8, LSM12, XK, BCL2L10, TBC1D25, XBP1, PVALEF, EIF2S3, FAM110A, PMEPA1, SHISA9, CENPN, PARVB, TMEM255A, CARMIL2, STEEP1, SUGP2, ZFP92, CCDC188, FGF13, NFE2L1, DBF4B, QPCTL, FAM156A, GSS, SARM1, YPEL2, ZXDB, SMPD3, PABPC1L2A, NKPD1, AKAP1, RAB40C, MMP24OS, GDPD1, DYRK1A, JPH3, SGSM1, PGK1, PMM2, GPRASP3, EEF2, MIEF1, ZNF574, RBM12, MBD2, IRGQ, SMIM45, FHL1, NUDT21, CALB2, SRP54, EIF3L, CA10, WSB2, THOP1, ZNF570, SMIM10L2A, ALOX12B, CACNA1H, TNFRSF13C, RPS6KA5, ZNF66, HAPLN4, NMT1, TMEM62, AP5S1, MPND, ZNF213, KCNJ4, ABCC1, SLC9A6, PKNOX1, FLT3, ZWILCH, SENP8, TM9SF4, ZNF630, LIN7B, COCH, FOXK2, PI4KA, BABAM1, CPT1C, GDAP1L1, NEDD4L, TIMM29, GRIN2A, ALKBH1, KISS1R, SYN1, PHF20, AP1M1, HLCS, VPS53, MRTFB, KCNB1, SP6, ACSL4, ATP6AP2, ANGPTL6, PITPNM3, RPS6KA6, ALKBH6, RTN4RL1, SIRPA, PLPPR3, ZNF778, TMX4, PTRH2, CDH2, CEP76, INPP5J, ICAM5, NEFH, CPEB1, EXOSC6, ZNF549, CA11, PDK3, ELAVL3, RORA, SHBG, FBXL19, ZSCAN29, PPM1E, CCL3, GNB5, AMN, AMER1, BBS4, NDUFAF5, ACTR5, ABHD8, NHS, PNPLA3
Column: elife-70779-fig8-data2.xlsx-Raw_enrichment_results-Unnamed_1454
Caption: of the adjusted p-value of each term. See also Figure 8—source data 1 and **Figure 8—source data 2**  Enrichment results of the genes in the consensus module (colored ‘turquoise’)

Genes (152): RAB22A, USP7, TMEM74B, CBX4, ARMC6, TEF, STK35, NKRF, PJA1, ASB12, ARHGDIA, ZFP90, UNC119, GNB5, TRIM37, PNPO, ZNF263, WDR13, ZGLP1, HCN4, WIPF2, GPR173, NHSL2, G6PC3, DDA1, NRXN3, TTC3, PHLPP2, EFTUD2, SEPTIN3, YPEL2, TLN2, FGF13, FUT1, MED16, SLC9A6, ZNF430, EIF4ENIF1, C1GALT1C1, PANK2, MMP24, CASK, KCNJ6, TSPAN7, DHX40, MTUS2, TUBGCP4, BEX1, KIAA0753, ATF7IP2, CTU2, THOC5, HDX, SLC16A8, SERPIND1, PARD6A, AP3B2, DMWD, RAB40B, TOM1L1, SLITRK4, RTL9, NEXMIF, RHBDL1, POLR2E, LBHD2, NDRG3, AFF2, PORCN, ACBD4, PHF20, EPS15L1, UNC79, ZNF653, BLOC1S3, RAI2, PPP1R16B, ADSL, PLCB1, PSMD11, KREMEN1, BRMS1L, ABHD8, RRP1B, PACSIN2, KIF3B, ALOXE3, ZNF793, SMG8, PDK3, UBE2I, DIAPH2, UBE2Z, PTGIS, TAOK3, LYPD5, ATP2B3, DEDD2, ZBTB7A, MRTFB, CCNDBP1, NOMO3, B4GALT6, DPH1, JMJD6, PARN, RAB27B, ZNF554, INSM2, SEH1L, TMPRSS6, OGFOD1, CLIP3, STX1B, SREBF2, GPR68, FASTKD5, SEZ6L, FTSJ1, SHISAL1, GRP, AARS1, PCSK1N, TTC8, MACROD2, NPIPA7, FITM2, NPTXR, C19orf73, ICAM5, DISP2, AAGAB, SMARCA4, TAB3, GEMIN4, TM6SF2, AP2A1, CMIP, CA4, ZNF416, EPX, RNF157, SNAP29, GGNBP2, MYO5A, DCAF12L2, RTN4R, UBXN6, EFNB3, STRN3, PARP6, CPNE7
Column: elife-70779-fig8-data2.xlsx-Raw_enrichment_results-Unnamed_1455
Caption: of the adjusted p-value of each term. See also Figure 8—source data 1 and **Figure 8—source data 2**  Enrichment results of the genes in the consensus module (colored ‘turquoise’)

Genes (153): ZNF74, HOMER2, ECSIT, MAFG, RNMT, SNAP29, PORCN, PHOSPHO1, PRR15L, RAB3D, ZNF556, P2RX6, GDPD1, FKBP1A, DLGAP4, SGSH, ZNF529, TBCD, MAGEE1, ZNF540, GTPBP3, TMEM184B, CCDC88C, NECAB2, ZIK1, CBX6, ST3GAL2, RALGAPA1, TSPYL2, FGF13, HES7, TVP23A, FDX2, SLC9A7, BAIAP3, OCRL, SEMA6B, EBP, CLTC, PARN, ZNF526, TAB3, OTUB2, RASL10A, VAMP2, ZC4H2, IGSF5, SLC35A2, GRIA3, DSN1, SLC25A42, PCSK1N, PAK3, MYO5A, TCEAL1, MRTFA, DEPDC5, PLCB4, EIF5, ATF5, LANCL3, TTLL1, SHD, KAT14, RTL5, IDS, NIPSNAP1, BAHD1, YJEFN3, MAP2K5, ZNF821, AP4S1, UQCC1, ZNF668, DYRK1A, RTL6, CDK5R1, TIGD7, GFOD2, NOMO1, TP53BP1, CDC6, MYPOP, TNFRSF13C, WDR24, C20orf203, ZSCAN29, NPTN, SPATA2L, RBM12, SGSM2, ZGLP1, SUDS3, TPM1, MFSD11, PNCK, APPBP2, TCF20, AFF2, APOOL, CBARP, NOP56, TDP1, VAPB, SLC35E1, DESI1, HDAC5, EXOC3L2, DHRS11, CDH3, HAPSTR1, XK, CELF6, SCML2, ARPP19, NPIPA9, SEPTIN6, NMT1, TSPOAP1, PRPSAP1, RNF24, ZNF714, SLC17A7, NUP93, LOC122526780, SSTR3, COX11, R3HDM4, UNC119, SSTR1, HEXIM2, KCNK15, PCDH19, ASPHD2, SACK1D, GLOD4, LHB, DHX40, GAREM1, SLC7A1, RNF152, PDXK, SEL1L, LZTS3, B4GALT5, PIGS, WDR7, LDOC1, NONO, ZNF222, CHD3, CASK, CDT1
Column: elife-70779-fig8-data2.xlsx-Raw_enrichment_results-Unnamed_1456
Caption: of the adjusted p-value of each term. See also Figure 8—source data 1 and **Figure 8—source data 2**  Enrichment results of the genes in the consensus module (colored ‘turquoise’)

Genes (150): BTBD1, DNMT3B, BRMS1L, POLR3F, ZNF473, ALDOC, ZNF233, CITED1, NXPH3, CBFA2T3, MCAT, SCAF1, MED26, TRIP11, ZNF441, PGK1, MAP1S, BCAS4, MARK4, DDRGK1, BCAS3, ZNF711, QTGAL, SLC38A8, UBE2O, CLTC, MRM1, AVP, LDOC1, LAMP5, PIGS, ZNF530, KISS1R, GATD3, SKOR1, HLF, MAGEC3, TANGO6, WDR13, TMEM191C, ST8SIA3, ARIH1, ADRA1D, ZNF493, KRABD4, SEC23A, HEXIM1, PIM2, TMEM185A, SPAG4, SCARF2, FMNL1, AP1B1, SRRM4, CD276, MAP1A, ARPP19, NDRG3, IQSEC2, RIMS4, ELFN2, ESCO1, MYADML2, TOP1, MTMR4, RAB9B, RRP7A, RPUSD2, UNKL, KCNAB3, MED31, SLC37A1, CIC, CILP2, ZNF382, IGSF5, GRIN2A, TUBGCP4, UBL3, PFAS, MEI1, YPEL2, DDX24, AR, KCNJ4, AKAP6, IL34, CA4, NOVA2, FANCA, FDX2, KRT23, EFNA2, ZNF174, UPF3B, TRMT61A, DYNLT3, PHF20, ZNF57, MYZAP, XIAP, FBXL16, PDZD4, NUP50, TM6SF2, CLEC16A, SIRPB1, ASIC2, PLPPR2, PRSS36, XK, PDE4A, MRM3, IDS, SLC25A17, TBC1D25, GNAS, PSMD7, VAMP2, CDKL5, CBX7, BLCAP, TRPC5, NOL4, THAP11, NOMO1, NHSL2, PSMC1, NF2, HROB, MNT, SLC26A11, ARL2BP, CA12, NPIPA9, YWHAH, TIPE1, MGAT5B, SEPTIN3, MPND, CSTF2, NFE2L1, PDXDC1, SLC7A4, ARHGAP36, HPS4, TNFRSF11A, CDK16, FLRT2, LIN7B
Column: elife-70779-fig8-data2.xlsx-Raw_enrichment_results-Unnamed_1457
Caption: of the adjusted p-value of each term. See also Figure 8—source data 1 and **Figure 8—source data 2**  Enrichment results of the genes in the consensus module (colored ‘turquoise’)

Genes (151): GLG1, YJEFN3, PHF20, CITED1, SEMA6B, YWHAB, UBOX5, PRDM15, DNAAF9, PAK5, MAPRE2, RANGRF, GNG13, CIT, EDC4, CDH7, ATF7IP2, LGMN, ACACA, ATXN7L3, CFAP410, CDKN2D, APPBP2, ZNF77, ZNF208, NNAT, C17orf100, METTL2A, SEC23B, RRN3, PFAS, PTPRT, RMI2, ADNP, IGFL4, KCNN1, RPS6KA6, KATNAL1, TP53BP1, MN1, PCSK1N, FAM222B, SRP54, ENDOV, NOTUM, ELAVL3, CHIC1, ALDOC, PCDH19, C19orf73, MMD, TCF25, KCNC3, PDHA1, PKNOX1, HEXIM2, TM6SF1, CD99L2, SYTL5, HAS3, NEDD4L, TCF20, ZNF134, AFF2, CX3CL1, SMARCA1, ALOX12B, PRMT1, KLHL22, PTRH2, CABP7, GALC, PAFAH1B3, SLC35D4, SIRAL2, PPM1E, PPIP5K1, GDE1, OTUD5, APC2, MAGEC3, ABR, PPP4R4, RFPL2, RAP1GAP2, ZNF878, TMEM35A, CALM1, TMEM38A, UBE2L3, ERCC2, PDXP, PRNP, SIPA1L3, SPOP, HAP1, CA4, PDXDC1, TRAPPC6B, CBARP, TK1, ZNF829, USP11, SSTR1, TSPAN7, JOSD1, HS6ST2, SLC35A2, HERC1, PTPRS, TRIM72, MAP3K14, CLCN7, TMEM255A, NALF2, ZCCHC18, ZNF285, RAD51, PBX4, INSYN1, CLUL1, ADAD2, SREBF2, WDR13, ZNF830, DSN1, HTR2C, NECAB3, DNASE1L1, TTLL12, SLC9A7, EPB41L1, BAG5, FGD1, HCN4, MYZAP, CORO2B, NEFH, SYNGR1, ALDH1A2, ZNF597, ST13, VAC14, DHX40, PACSIN2, CYGB, ZNF778, LSM14B, PDYN, BCR, UBE2Z
Column: elife-70779-fig8-data2.xlsx-Raw_enrichment_results-Unnamed_1458
Caption: of the adjusted p-value of each term. See also Figure 8—source data 1 and **Figure 8—source data 2**  Enrichment results of the genes in the consensus module (colored ‘turquoise’)

Genes (153): DRICH1, PPFIA3, TUNAR, MAP1LC3A, HPRT1, ZNF551, CSNK1G1, CRK, PYDC1, EPB41L1, FAM222B, CPT1C, PHOSPHO1, JMJD6, ALOXE3, SYN3, WFDC1, FLOT2, ZNF569, TNFRSF13C, IFT38, RANGRF, LIG3, GABRQ, CARM1, FMNL1, MAGED2, ZNF675, DDX28, GARIN5A, MAP1A, THUMPD1, SPINT2, SEC23A, ZNF653, NPTN, TADA2A, PNMA8C, NPTX1, TIPE1, RAC3, CIAPIN1, RANGAP1, INSM2, C1GALT1C1, NDEL1, TLE6, HDX, ADCYAP1, SYN1, FBXO33, ZNRF1, PABPC1L2B, RORA, U2AF1, TLK2, UBE2L5, CDK16, OCRL, ATP6AP1, PRRG3, INO80C, SLC9A7, EFNA2, CRHR1, SRSF6, CLTC, HRH3, P2RX5, POLR1G, FASTKD5, PACSIN2, MAPK8IP3, FAM171A2, DNAL4, REXO1, CACNA1H, NOG, GCAT, SNN, TOMM34, PGS1, SLITRK4, ZMYM3, ZNF563, RRN3, DSN1, TINCR, PIM2, PRR19, TIMM8A, SNAP25, KRABD4, ZNF229, CKMT1B, CILP2, BMERB1, CCDC157, TMX3, MGAT3, SUMO3, ASGR1, PITPNB, TMEM35A, RNF152, SIN3B, ATP9A, TTC7B, ZNF14, SLC23A2, NF2, RLIM, GRIPAP1, BCAS3, KLHL10, TRIM37, CHTF8, RMC1, CPNE7, FAM117A, KCND1, RADX, ZSCAN2, KLHL13, STOML1, BICDL1, ATP6AP2, GDE1, STK35, IDS, ATRN, SLC37A1, MAST3, TEKT5, PI4KA, MPPED1, SLC35A2, CHGA, SPATA7, MC1R, GCHFR, GTSE1, CERK, MCAT, VSTM2L, PPP1R13B, CALB2, SLC24A3, YPEL1, SH3KBP1, ALDH1A2, APPBP2, SRC
Column: elife-70779-fig8-data2.xlsx-Raw_enrichment_results-Unnamed_1459
Caption: of the adjusted p-value of each term. See also Figure 8—source data 1 and **Figure 8—source data 2**  Enrichment results of the genes in the consensus module (colored ‘turquoise’)

Genes (156): NEXMIF, ZNF93, ZNF180, PBX4, ZNF441, DLGAP4, ZFP1, LPIN2, TPSB2, UTP4, ISLR2, TRO, SSTR1, NXPH3, RORA, DRP2, DUSP14, RNF215, MYH10, ELK1, SMG8, GGT7, PABIR2, ZNF592, PABPC1L2A, REXO5, BMERB1, MAP3K14, PIF1, RHOV, MEIOC, KCNS1, BLCAP, TMEM145, KLF16, FOSB, PRPS1, ABCC1, RPS6KA5, NOP56, TTI1, PPIP5K1, CSDC2, DLG4, DUS1L, MEAK7, MFSD11, CCDC157, CASK, RPTOR, BCAS3, SPPL2C, PNMA8A, TIMP2, GRIA3, LRFN5, SLC39A6, CKMT1A, TTLL12, TTC8, CDK16, PIK3R2, ZNF711, THUMPD1, BTBD3, ZFP64, ACLY, RAB35, NONO, TLK2, GDI1, ANKRD29, SLC9A7, PIM2, CATSPERG, CD276, RAD51D, SPATA2L, CABLES2, ATP2A3, TNFRSF11A, APC2, GLCE, ZNF681, HES7, ESRP2, SNAP29, TUBB3, MAPK1, LZTS3, YIPF2, NPTXR, PKNOX1, FAHD1, POLR2C, ARMCX2, NDEL1, VPREB3, AP2A1, TVP23A, SLX4, KAT7, RRP1B, PNMA3, SAFB, FLOT2, GRIPAP1, TLE5, HSPH1, PHLPP2, PTRH2, SEPTIN3, EIF3L, SLX9, ADISSP, RAB3A, DHPS, DGKE, NAA20, SLC43A2, LARGE1, UTP14A, TXNDC11, METTL2A, TDRD9, ZNF154, MOAP1, XBP1, MIEF1, OTUD5, TLN2, TFE3, SULT4A1, ACE, DOK6, MAMLD1, WDR44, CERK, C14orf132, SYN1, CNKSR2, TAFA5, PRMT1, GABRQ, TTLL1, TINCR, ASPDH, L3MBTL1, CA4, ZNF540, DHRS13, CDS2, ZNF843, TRAPPC6B, AFF2, BABAM1
Column: elife-70779-fig8-data2.xlsx-Raw_enrichment_results-Unnamed_1460
Caption: of the adjusted p-value of each term. See also Figure 8—source data 1 and **Figure 8—source data 2**  Enrichment results of the genes in the consensus module (colored ‘turquoise’)

Genes (154): ADAT1, AKAIN1, TRAP1, CABIN1, RILP, TDP1, ADSL, ZC3H7A, ARHGAP36, PDE4C, KCNH6, CCDC120, NDUFAF5, RASL10A, AKAP1, FTSJ1, TIMM29, CLEC16A, SLC9A7, SIRT4, ZNF14, MEGF8, ZNF385C, ALG12, CD99L2, TTC39C, RTL8B, CANT1, CYB561, CRHR1, TRMT2B, KATNB1, NSDHL, RCVRN, OTUD5, CYP24A1, HSD11B1L, GPR68, USP51, ABHD8, DPF1, DESI1, UBE2I, CSNK1G2, UBR7, PTPRA, MAGEE2, PIGT, UBE2G1, U2AF1, NDRG3, PORCN, TPM1, KIF23, BAIAP2, B3GLCT, MEIOB, NHSL2, ZNF41, KCND1, ASPG, MPPED1, SLC32A1, ITGA3, RUSF1, TCF20, GSKIP, PNMA6A, APPBP2, USP10, SAMM50, NLE1, INSYN1, P2RX6, FANCA, LDAF1, VSTM2L, DDRGK1, SPOP, TRMT6, LRRC4B, DEF8, RTN2, KLHL34, FASN, GID8, NOMO3, CYP1A1, ZNF821, ATF5, ACSL4, RNF215, FBXO33, VAMP2, ZNF726, LRRC37A, FBXW9, WDR76, CDH7, NIP7, CKMT1B, ABCC1, CDC25B, PGS1, NAP1L2, SMARCA1, DHRS13, ARMCX1, PPM1F, YBX2, TOM1, ELK1, ZNF878, SEC14L4, MOCOS, NNAT, REXO5, ADARB1, RTTN, SEZ6, PNMA8B, MTFMT, PLA2G15, TOX2, TBC1D22A, TLK2, MCAT, TFE3, ALPK3, SAFB, TLN2, ZNF430, IDS, ZNF671, MYH10, CFAP61, SSBP4, PVR, GNA11, PLK5, GSS, PDXK, ZCCHC12, SLC16A8, G6PD, GGN, FANCM, SEC23A, TBC1D3L, VPS18, CA4, DBF4B, GDPD1, CBX6
Column: elife-70779-fig8-data2.xlsx-Raw_enrichment_results-Unnamed_1461
Caption: of the adjusted p-value of each term. See also Figure 8—source data 1 and **Figure 8—source data 2**  Enrichment results of the genes in the consensus module (colored ‘turquoise’)

Genes (155): ACTR5, EPB41L3, TIMP2, SLC7A6, YPEL2, CNFN, UNC79, PSMD7, TMX3, TANC2, UBQLN2, UQCC1, PGRMC1, FRY, PNMA6F, PANK2, ADAM11, FZR1, SEC14L4, TFE3, PRRG3, MOV10L1, VSTM2L, NOMO3, KLK7, TOMM40, VSTM2B, INSM1, PSMC1, ARMCX2, CCDC88C, PDCD7, NEFH, ACE, TRIM69, REXO1, GATD3, TAF4B, LRFN5, WFDC2, DDA1, SSBP4, RRP1B, LDAF1, TRAPPC6B, TMEM35A, CPLX3, ZNF587B, STOML1, SEZ6, BTBD2, DOK5, CALM3, ZNF493, CYB561, CA12, KRABD5, SYN1, SMARCA4, TLK2, CHAC1, BAIAP3, GIT1, SPC24, TPM1, ZNF93, RTL6, ADORA2A, PTCHD1, KCND1, ZNF563, NTRK3, PORCN, BEX5, ZNF280B, CBX8, SULT4A1, CCDC47, GDAP1L1, CITED1, PFAS, RSL1D1, CDK16, WDR45, KIAA0513, PNMA3, USB1, RTL8C, TTI1, BMP2, TAFA5, KCNH4, SPIRE2, ADCY9, STK26, GAS7, SLC35E4, VAT1L, FAM117A, MAGEE1, NETO1, RLIM, AP2B1, RRP7A, TNPO2, RMI2, RASD2, MDGA2, CBX7, BAIAP2L2, SLC7A4, TNK1, GNRH2, PAK3, SYNGR3, EBP, LRRC49, GATC, CRYM, ELL, OPA3, PVALEF, RPA1, SPPL2C, CHRNA4, MAMLD1, MYBBP1A, CKMT1A, CSNK1D, IL17RA, PDK2, LONP1, RYR1, TERF2, TSPOAP1, ZNF473, MACROD2, APPBP2, CDC25B, ARL17A, FTSJ1, SRC, IKBKG, SREBF2, SPINT2, TTLL12, OCRL, TMEM179, GPR179, HSD11B1L, SLC25A17, VRK1, CELF4, GRIPAP1, DBNDD1
Column: elife-70779-fig8-data2.xlsx-Raw_enrichment_results-Unnamed_1462
Caption: of the adjusted p-value of each term. See also Figure 8—source data 1 and **Figure 8—source data 2**  Enrichment results of the genes in the consensus module (colored ‘turquoise’)

Genes (151): GNAZ, NLGN2, CABP1, HERC1, GH1, FOXRED2, HACD3, ALOX15, SORD, ACOT9, TMSB15A, FOXK2, PNMA6A, DHPS, DACT3, TMEM200C, GIT1, BCAS3, GLG1, ZNF267, GTPBP3, PHLDB3, ARK2N, ZNF682, RAB3D, MLLT1, ARMCX1, KCNC3, NOB1, SEPTIN3, KCNJ4, NUP50, PRMT7, SPAG4, THOC5, PEX26, NTHL1, OTUB2, CA12, FANCM, KCTD1, RNF43, CYB561, ELK1, SAMD14, TANC2, RNF24, RTBDN, RANGRF, CORO7, THAP10, GGN, SLC32A1, CEP170B, PNPLA5, ZFP92, UBOX5, DPH1, NPIPA7, PDZD9, GSE1, DKC1, TTPAL, CBX4, GPC3, EFTUD2, GRIPAP1, CLPTM1, CORO6, ULK3, TMEM59L, ISLR2, KCNQ2, UNKL, MAPT, NAPB, NNAT, LGMN, KAT7, PNMA3, RAE1, TCF25, MFSD12, PABPC1L2B, CD99L2, GSPT1, PTGR3, NSF, PORCN, UTP14A, MAGIX, BCL11B, PPP1R16B, FLRT3, CDYL2, KCNH6, AIRE, ALG12, SYNGR1, DOK6, DHX40, L3MBTL2, SNN, ZNF814, SPC24, FSCN2, SPIN3, PDXK, SLC35E4, KLK10, QPCTL, MPPED1, MESP1, TBC1D25, ZDHHC15, DNAAF2, AP5S1, ATRX, OSBP2, C19orf12, ATP6V0A1, CCDC120, ACE, SLC9A6, KLF16, CTSA, WDR13, CRYM, YPEL1, PANX2, USP11, EPOP, AP3D1, LONP1, TMX4, DOC2B, RINL, CHP1, SCO1, ZNF208, CANT1, STEEP1, CSNK2A2, FBXO33, RASL10B, SGSM1, KL, ELL, CALM1, TRPC5, PACSIN2
Column: elife-70779-fig8-data2.xlsx-Raw_enrichment_results-Unnamed_1463
Caption: of the adjusted p-value of each term. See also Figure 8—source data 1 and **Figure 8—source data 2**  Enrichment results of the genes in the consensus module (colored ‘turquoise’)

Genes (152): GATD3, SPRED3, PNPLA3, EIF4ENIF1, FASTKD5, EIF2S3, GINS3, ATP2B3, DENND6B, MAST1, METTL2A, RAB3D, ACTR5, NBEA, ITGA3, SYNDIG1, DDX24, C16orf95, TIMM50, KCNG2, NPIPA9, WNT3, ZNF630, NPIPA7, ATRX, SHISA9, PCSK2, DNAJA3, ARHGDIA, RBFOX3, NIPSNAP1, PIP5K1C, AHNAK2, CDH2, RRP7A, BEX5, SACK1D, CLTC, SYP, GLTPD2, FAM219B, CFAP410, CSNK1G2, TP53TG3D, NR2E3, CSNK1G1, MCAT, STRN4, ZNRF1, EXOSC6, MTMR4, PDZD9, RTF1, UNC13A, ZNF91, KLHL26, VSTM2L, SEZ6L, SLC6A4, SLC35G6, EEF2K, ZSCAN1, ZNF335, CYB561, RANGAP1, VSIG10L, SULT4A1, PCSK1N, GARIN5A, COASY, MESP2, PPP1R9B, ARL17A, OSBP2, NKRF, KLHDC2, NDEL1, PABPC1L2A, ST8SIA5, ST13, CACNG2, LRFN5, ZNF41, TXNDC11, REX1BD, FBXW9, TFE3, PKD1, ARMCX5, CCDC47, UNC119B, PNMA6A, TBC1D16, JSRP1, SCN4A, EEF1A2, KCNH6, PPP1R37, ARHGAP36, PANK2, PTPRM, MAP2K1, ADPRM, SPIN2B, LIAT1, PHF20, MLLT1, PIP4K2B, MC1R, SIRAL2, ZNF575, MAGIX, EBP, FGF13, PGBDF, CYP1A1, KLHL13, MDGA2, CENPN, CLCN7, ARMCX3, PLPPR2, RAB22A, PKIG, GABRQ, TMEM191B, TTC7B, CBLN2, HERC1, HPRT1, BCR, ADRA1D, DMWD, CORO6, PLCB1, CCNE1, SGSM2, PPM1F, CYP46A1, ZNF430, NMT1, MPP1, JOSD1, PSPN, DUOX2, ACE, CHGA, SMPD3, MOV10L1, RPS6KA6, RAB40B, PNMA6F
Column: elife-70779-fig8-data2.xlsx-Raw_enrichment_results-Unnamed_1464
Caption: of the adjusted p-value of each term. See also Figure 8—source data 1 and **Figure 8—source data 2**  Enrichment results of the genes in the consensus module (colored ‘turquoise’)

Genes (152): CCL3, MAB21L1, KAT14, PRNP, SLC6A4, EPB41L1, ELAVL3, XRCC1, NDRG4, AFG2B, SLC32A1, RPS6KA5, ARMCX2, ZXDB, ZSCAN18, MOAP1, RAB26, CACNA1F, GH1, EIF4ENIF1, SPPL3, ZCCHC12, MCF2, B4GALT6, PTRH2, CSNK1G1, TMSB15A, SYN1, PSPN, PACSIN2, FTSJ1, RNF24, BTBD2, TJP3, STMN3, POLR2A, CDH13, LINGO3, JPH3, SGSH, TTLL12, PPP4R4, HDHD2, SENP8, PLCB4, PTPRT, ZNF675, ARHGAP44, ZC3H7A, MRTFB, DRICH1, MAPK8IP3, NSF, NPIPA9, ZFP92, PABIR2, DNAAF2, VPS35, RAB12, HDX, SSTR3, SLC25A41, NETO1, CABP7, RIMS4, CCDC120, SLC35A2, GDPGP1, PDZD4, TRPM2, CDIP1, JAG2, MAP1S, MAP2K4, ZNF714, KPNB1, SLC66A2, CHIC1, RGS9, VAPB, TBCD, NF1, ZFP90, SELENOV, PDK2, AARS1, LMAN1L, TUBB3, EML1, MAFG, POLR3E, NPTXR, ZNF615, SAMM50, ACE, XYLT2, HPS4, KCNH6, PAFAH1B1, MYH10, PCSK1N, SEPTIN6, NKPD1, PRR14L, TLK2, LANCL3, VCPKMT, GTSE1, GPRASP1, PANX2, SYP, PPM1E, RYR1, SLC12A5, ASPDH, TMEM59L, ZC3H7B, FKRP, ZWILCH, LASP1, CRTC1, EEF2K, RPP25, PNPLA5, PPP1R3F, CCDC47, PNCK, DDRGK1, PPP1R16B, MYPOP, ZFP1, PIF1, ITPKA, SBF1, RANGAP1, APMAP, MLX, BRCC3, ACBD4, CFAP410, ZNF280B, CBX8, VPS53, STK26, NSDHL, DGCR6, FARSA, MDGA2, TNPO2, MINK1, SHF, TSHZ3
Column: elife-70779-fig8-data2.xlsx-Raw_enrichment_results-Unnamed_1465
Caption: of the adjusted p-value of each term. See also Figure 8—source data 1 and **Figure 8—source data 2**  Enrichment results of the genes in the consensus module (colored ‘turquoise’)

Genes (148): CCDC47, LASP1NB, NUDT14, ZNF681, RBFA, WNT3, ZNF407, PIF1, TUNAR, PGRMC1, EPN3, CALR, ATP2B3, ELFN2, TSPAN7, ORC6, CDH3, CASKIN1, FAHD1, RALBP1, SAMD14, RTBDN, MGRN1, PORCN, LTK, ZNF493, AP3D1, SCAMP5, ERVK3-1, MTFMT, GDE1, RSL1D1, ACTR5, PARN, EVL, DEF8, QTGAL, ELK1, DNAJC5, SENP3, ZNF653, CTIF, SRSF6, LCTL, SLC25A23, GEMIN4, HEXIM1, GNAS, KCNH6, YWHAB, NF1, APOOL, CBX6, RAP1GAP2, GPC3, RETREG3, CLTCL1, NOVA2, PRNP, TMPRSS9, EID2B, TBKBP1, LRRC37B, L1CAM, MPPED1, GPR68, SLC26A11, MAPK8IP2, DNAAF9, KLHDC4, LRRC4B, RNF215, DNAAF2, KLHL26, PIM2, BEX5, CERK, C17orf107, CYB561, GNAZ, CPLX3, GAREM1, SLC2A11, MN1, SBF1, ZC3H7B, C12orf43, DESI1, YWHAH, UPF3B, CDH22, DHRS11, NEXMIF, SCN4A, CA4, PIK3R2, GPRASP2, TRIM37, AFG2B, PNMA3, PARVB, ST3GAL2, MATK, ADAT1, TTLL1, NECAB2, IRGQ, ELAC2, SLC25A41, ANKRD27, PPP1R3F, NPAS1, CDS2, DCLK1, ENTPD6, CDKL1, ARHGEF9, CLCN5, PNPLA3, RTL8C, ARMCX5, HOMER3, CBX4, SACK1D, SUMO3, KLHDC2, PRR14L, PAK5, ZNF774, TMLHE, LDOC1, RCVRN, DLGAP4, NOTUM, WDR45, SLC30A4, ZNF711, CDR2, UBR7, PPP2R1A, GOT2, TRPM2, CELF6, CAPN12, POLR3F, POLR3E, BLOC1S3, CACNG4
Column: elife-70779-fig8-data2.xlsx-Raw_enrichment_results-Unnamed_1466
Caption: of the adjusted p-value of each term. See also Figure 8—source data 1 and **Figure 8—source data 2**  Enrichment results of the genes in the consensus module (colored ‘turquoise’)

Genes (151): PNMA6A, ZNF208, RPAP1, AMER1, CBX7, APPBP2, SUMO3, VCPKMT, IL34, ZNF726, SYT3, PPP5C, SHANK3, L1CAM, FBXO22, GAS7, ZNF711, PPP1R16B, ZNF610, MCAT, TMSB15A, RAB3A, NKRF, CAMKK1, FARSA, SPRY3, SULT4A1, EBP, ARVCF, LRRC37B, CAMKK2, MLST8, ATP6AP2, ZFR2, EDN3, SMG8, TEF, GLYR1, PLXDC1, KCNN4, TOMM34, GPRASP2, SLX9, ATP6AP1, DYM, ECSIT, USP27X, ZNF512B, ENDOV, RNF113A, RAD23A, HPRT1, CDT1, TOP1, FXR2, TASP1, PYGB, C14orf132, CAMTA2, HS3ST3B1, HDIP1, KLHDC2, UNC79, CCDC88C, GNG7, ACE, PITPNB, MEI1, ZNF630, NPEPPS, NAP1L3, CLUL1, GPRASP3, MAPK8IP2, SLC30A4, CLCN5, ULK3, SUGP2, DEGS2, ARIH1, ZNF69, SAMM50, MTFMT, ATRN, ATL1, SEC14L6, NUDT10, TUBG1, RBBP9, CDS2, BBC3, CABIN1, SGSH, TBC1D22A, PSMC4, HEXIM2, GLOD4, PPP1R9B, CCDC47, NOMO1, PDCD7, MRPL10, SLC25A23, CRTC1, HS3ST2, GSPT1, SHANK1, MAGIX, SMIM10L2B, MAGEE1, DNASE1L1, TDRD12, DEPDC5, CDR2, CACNA1G, BCR, OTUD5, KPNA2, CRB3, MARK4, HNRNPL, TANGO6, THUMPD1, CTXN2, SULF2, BTBD6, LRRC37A3, AAGAB, ZNF584, MRM1, RTL6, L3MBTL1, CHGB, LINGO3, PTGR3, VAPA, SOHLH2, PDXP, ADNP2, CDH8, NOL4, TOM1, NDRG3, SYNGR3, SLC38A8, GH1, RHOT1, UNC45A, RAC3, VAT1L, MAGEC3
Column: elife-70779-fig8-data2.xlsx-Raw_enrichment_results-Unnamed_1467
Caption: of the adjusted p-value of each term. See also Figure 8—source data 1 and **Figure 8—source data 2**  Enrichment results of the genes in the consensus module (colored ‘turquoise’)

Genes (153): RASD2, KPNB1, SLC12A1, VSTM2B, LRRC37A3, SLC35E4, PCDH19, DRICH1, RHOT1, XBP1, FAAP24, VCPKMT, VPS39, PDXDC1, BBS4, KCNB1, BLCAP, TUBB4A, TBC1D25, CACNB1, CLCN5, GNG7, NAGPA, CILP, NAPG, SHANK3, SEPTIN6, C15orf61, CSDC2, XYLT2, SMIM10L2A, SYP, GSPT2, CBFA2T3, CTXN2, SREBF2, TANGO2, NPTX1, ZNF675, NUDT11, GSKIP, ARMC6, MRM3, MAPRE2, DBNDD1, KCND1, CCNA1, ZNF546, CRIP2, WARS1, SRSF6, FAM133A, FAM219B, PGP, ZNF878, PDCD7, GCAT, ZNF286A, ZNF132, RNF34, GALR1, HAS3, FMNL1, RHBDL3, NTHL1, ADCYAP1, ASB12, ADORA2A, GPRASP3, TAFA5, SYNGR1, GRIPAP1, CASK, SLC26A11, RCCD1, ADARB1, BEX1, NMRK2, BCAS3, CHGB, NUDT10, ADISSP, LIPG, KLK10, PNPLA3, PNPO, ZNF441, SHBG, RINL, ZNF223, CALR, NIN, PARVB, NDUFAF5, TOX2, REXO5, HACD3, PORCN, GDPD1, MBTPS1, DIRAS1, CA10, SHISA9, TRMT6, SLX9, PTPRT, ACACA, SUGP2, CDYL2, TUBG2, NETO2, SAMD10, NACC1, PIGT, USP31, GDI1, ZFY, VAC14, ZNF528, SACK1D, PNMA8A, RHOXF1, GPRASP1, AFF2, DUS1L, NANP, PNMA6F, ARSG, ATP2A3, SHANK1, PDE4C, LSM14B, SEC23B, SCO1, RGS9, TRIP11, ZFP3, MEIS3, GH1, TTLL12, PGK1, CDKL1, PLCXD1, TMEM266, BEAN1, HS3ST2, ASB2, PABIR2, ATP6AP1, C2CD4C, YWHAH, NUP50, ERCC2
Column: elife-70779-fig8-data2.xlsx-Raw_enrichment_results-Unnamed_1468
Caption: of the adjusted p-value of each term. See also Figure 8—source data 1 and **Figure 8—source data 2**  Enrichment results of the genes in the consensus module (colored ‘turquoise’)

Genes (149): ZNF534, SLC9A6, KRABD4, CHTF8, MAP2K1, CMTM1, VPREB3, ARMC6, TTC19, ANKRD54, VRK1, TADA2A, MACROD2, GNAL, GPRASP2, RFPL2, DESI1, TMEM185A, ABHD12B, UPB1, ADARB1, SS18L1, ADPRM, LRRN4, RPS6KA6, WDR25, FASN, CSTF2, TEDC1, C17orf75, MAGED4B, CDC25B, CCR10, TIMM22, L3MBTL1, FOXRED2, GPI, SAMM50, ACR, TNFSF9, UBL4A, HACD3, GSPT2, TOM1L1, KDM2B, OTUB2, PCBP3, UBE2G1, EARS2, TRMT6, DIAPH2, THOP1, G6PD, PEAK1, ZNF235, VPS33B, LRRC57, RPP25, RRN3, PPP1R3F, CACNG5, EBP, WFDC2, DUT, ATL1, SIRAL2, SULT4A1, CALB2, MRTFB, NUP88, ITFG1, SLC8A2, LGMN, KLK5, HCN4, NNAT, KCNG2, PCSK1N, C19orf12, EFNB3, ZNF74, TOP1, ZC4H2, MAP3K14, RRP7A, ALG1, ZFP92, MAP2K5, RPTOR, DIRAS1, TCEA2, ZNF726, USP31, RNPS1, MGAT3, ZNF780A, RASL10A, NAA20, IER2, SLC25A42, FITM2, TPX2, NACC1, NUDT11, DOC2B, GRIPAP1, YPEL2, ZNF778, POLR1G, CENPN, ZNF878, MAGIX, ASMTL, SHC2, NUDT10, CACNA1G, SSBP4, MYO5B, FBXO27, HSDL1, SSTR2, OSBP2, PNMA8B, PRR15L, SCN4A, INO80C, ENDOV, IGLON5, LDAF1, PKD1, SLC25A15, RGS9, BEX1, STAC2, LPIN2, PTGIS, RTL8C, TMEM255A, METTL2A, MCOLN1, TOX2, TBKBP1, ZNF324B, RHBDL3, UPF3B, SHISAL1, ZNF563, MOV10L1, ZBTB7A
Column: elife-70779-fig8-data2.xlsx-Raw_enrichment_results-Unnamed_1469
Caption: of the adjusted p-value of each term. See also Figure 8—source data 1 and **Figure 8—source data 2**  Enrichment results of the genes in the consensus module (colored ‘turquoise’)

Genes (148): TMEM255A, ABR, COL6A1, CRHR1, PDZD9, INPP5J, FAM156A, THOC5, HAS1, RPAIN, PNPLA5, PCBP3, ZCCHC18, CHGA, BEGAIN, TRMT2B, AKAIN1, TM9SF4, SMIM10L2B, CACNA1A, SLC2A11, NPTX1, NFE2L1, ATP2B3, NIPA2, EIF3L, CPNE7, BECN1, LDOC1, ADAD2, THOP1, ELL, PDCD2L, G6PD, C17orf75, PVALEF, SLC66A2, MCOLN1, CRNKL1, TFE3, DKC1, C1GALT1C1, COG1, CRYM, HRH3, PCSK2, DDX3Y, FBXL20, AP5S1, ZNF554, CACNG4, ABCA3, PLCXD1, IKBKG, TOX2, DHX40, ZNF563, ZNF324, CSNK1D, BMP2, ZNF28, MEI1, ZNF233, KBTBD7, ACOT8, USP27X, COPS2, BMERB1, CHD3, DENND6B, FOSB, PHKB, CAMSAP3, DDX24, PARN, KLK7, CACNG5, LRFN1, CSTF2, HLF, MBD1, GSPT2, MAGED1, MAP2K4, SCAMP5, CACNG2, CDK5R1, B4GALT5, MADCAM1, TRIM9, MIEF1, OPRL1, SKOR1, SPNS2, SCARF2, UTP4, ZC3H12B, NIN, HAUS2, VSTM2L, GABRA3, RHOF, SYN3, PIM2, IER2, METTL22, HDX, EARS2, RAB26, RTL6, PHLPP2, UBFD1, LIAT1, CMIP, BORCS8, ZWILCH, SYP, LRRC37A3, MAP2K1, CMTM4, NUDT11, IDH3A, CA10, SV2B, MAP3K10, KPTN, BCL11B, GTSE1, FBXW9, CENPV, SHROOM2, DUSP14, GPRASP3, SGSM1, ANKRD24, CHMP1B, TBC1D25, SLC39A6, SLC9A7, PACSIN2, MRPL10, NPTN, PTPRT, GDAP1L1, CCNE1, TTPAL, CALM3, TLK2
Column: elife-70779-fig8-data2.xlsx-Raw_enrichment_results-Unnamed_1470
Caption: of the adjusted p-value of each term. See also Figure 8—source data 1 and **Figure 8—source data 2**  Enrichment results of the genes in the consensus module (colored ‘turquoise’)

Genes (151): TOM1L1, GPR173, MAGEC3, GID8, ZNF556, CRK, CAMSAP3, ZNF821, PSMD11, FITM2, PRR36, BCL7A, EPB41L3, TTI1, ZNF468, RBFA, ZNF554, CCDC120, EIF4ENIF1, CFAP61, DRP2, HCCS, SMIM10L2A, FOXK2, CLCN5, NIP7, APOOL, TM6SF2, TTPAL, ADORA2A, LARGE1, LONP2, ASMT, CLTC, GLA, VPS53, CCNF, MEAK7, GRIA3, SREBF2, DLK1, PNCK, OTUD5, ARHGAP44, CDK16, SP6, TMEM186, PLD6, EEF2K, GRK3, ZNF615, LOC102724594, UBFD1, FSD1, CACNG1, MYBBP1A, SKA1, AR, ZCCHC18, CASKIN1, SRSF6, WDR13, NF2, LCTL, ZSWIM4, MTRF1, CDH13, ZNF285, FANCA, HCN2, UTY, RTN2, PDZD9, SLC16A8, COL6A1, PCNT, KLHL22, ST8SIA2, TSHZ3, PNPLA3, PPP4R4, DHPS, GSPT2, FSCN2, TTC9B, GALK2, BFSP1, PSMD12, CACNA1I, NUP50, UBE2Z, PITPNM3, CACNA1A, ZSWIM3, GNG2, TCEAL1, CYB561, ZBTB45, WDR45, ABCC1, DNAJA4, MOCOS, MMD, MPP1, ARL17A, CACNG4, ANKRD27, DMKN, MAGED4B, DCTN5, KLK10, TMEM59L, ASIC2, BAIAP2, FBXO22, TMEM62, ABHD12B, NEUROD2, CYP46A1, TMX4, KCNAB3, C20orf203, CERK, TIMM50, ELFN2, SHANK3, PTGES3L, NUDT10, SERINC3, NOMO1, RAB37, GABRQ, PANK2, RADX, MOAP1, DACT3, SOCS7, ZWILCH, MPPE1, TUBGCP5, TNPO2, ZNF287, RGS9, CD276, MAGED1, NAPA, RRAD, SPATA2, IKBKG, MCAT, XIAP
Column: elife-70779-fig8-data2.xlsx-Raw_enrichment_results-Unnamed_1471
Caption: of the adjusted p-value of each term. See also Figure 8—source data 1 and **Figure 8—source data 2**  Enrichment results of the genes in the consensus module (colored ‘turquoise’)

Genes (148): CRTC1, B3GNT4, SAMM50, CDK5R1, PDXDC1, CHP2, NUDT10, SLC32A1, SHROOM2, NECAB2, PHOSPHO1, USP10, PVALEF, GEMIN4, PCSK1N, CES3, DNMT3B, BEX5, ARMCX3, DCTN5, KPNA2, TUNAR, CCNP, USP11, CACNG1, PIP4K2B, PLCB1, FTCD, UPB1, CLEC4G, OPA3, ADSL, GLCE, SELENOV, MAGED4B, ZNF845, TXNDC16, VWA8, CCDC144A, RTBDN, CACNG4, PI4KA, NUDT11, CHRNA4, GCAT, PSMD7, GNG2, MAGEL2, DCC, C2CD4C, TERF2, PGAP3, ADNP, ANKRD27, KCNH6, FAM156A, SLITRK4, RBM11, SLC9A6, RNF128, ARHGDIA, CRABP1, EML1, MAGIX, FADS6, TRIB3, TEDC2, TMEM200C, KIAA0753, TMEM266, INSM1, LCTL, CCDC120, NSF, BRCC3, TAFA5, PMM2, IL17RA, NOMO3, SLC43A2, POLRMT, N4BP1, ELAC2, FKRP, ACR, DCAF12L2, RUNDC1, PJA1, PTRH2, UPK1A, RAB40B, CELF4, TMEM132E, CABP7, ALOX15, ZNF180, L3MBTL1, FLCN, FBXW9, TRIM9, XIAP, SULT4A1, AFG3L2, COX11, ZNF541, RTL1, AAGAB, DKC1, IGLON5, POLR3E, PRR14L, FAM174B, YJEFN3, SIRAL2, INSYN1, WDR45, ZSWIM4, RASD2, KCNK15, ADRA1D, ASPHD2, NOG, MLST8, PPP2R1A, ALOXE3, NSDHL, CCNDBP1, PALM3, TNFRSF13C, TDRD12, TSPYL2, PNPO, PSMD12, UBR7, TMSB4Y, CTSA, DTWD1, EEF2K, ZNF711, SPIRE2, SERINC3, MPND, POLR3F, MSL3, PDZD4, ZNF57, KCNJ4, TGFBR3L
Column: elife-70779-fig8-data2.xlsx-Raw_enrichment_results-Unnamed_1472
Caption: of the adjusted p-value of each term. See also Figure 8—source data 1 and **Figure 8—source data 2**  Enrichment results of the genes in the consensus module (colored ‘turquoise’)

Genes (149): TBC1D8B, PNPLA5, NAP1L3, MAGED4B, WDR88, TMLHE, DYRK1B, CA4, GLG1, ELAVL1, NUDT11, ALG12, NPTXR, TBC1D24, SLC38A8, FOXRED2, PTPRM, LDOC1, ZSWIM9, WNT3, TMEM185A, GPATCH1, UBXN6, DGKH, GRK3, CACNG1, CHP2, PRKCB, CES4A, SEC23B, VPS33A, LIG3, MAST1, C14orf132, PNMA3, RILP, SRXN1, PLD3, HOMER3, GPRASP1, CEP76, NRIP1, PEAK1, KCNK15, SEPTIN3, SMARCA1, USP7, CHRNA5, DGKE, GTSE1, PCNT, MPP1, TMEM121B, L1CAM, KDM5D, SLC35A2, ZNF331, PSMD12, IQSEC2, HLF, PLD6, SHC2, ZNF335, CBLN1, KIF23, POLR3E, VSIG10L, GPR137C, C15orf61, ZNF77, GDAP1L1, STOML1, SYT4, NALF2, NOB1, SLC25A17, PRR36, HES7, SLC27A2, HPS4, PKIG, ANKRD54, ARSG, PSMD3, GLTPD2, NXPH3, LASP1, KCTD2, DEGS2, SYP, PLCB4, YWHAH, CCDC47, RAB9B, CILP2, ZSCAN29, FAM156A, KPNA2, FRMPD4, GNG2, MAFG, TNPO2, NPAS1, TBCD, PRNP, TCF25, NBR1, ACTR5, PLCXD1, LRRC28, CDR2, AAGAB, PVR, BEX5, NECAB3, ASIC2, COX10, KCNQ2, UNC79, ZNF610, PGP, PROSER3, FSCN2, FGF22, MED9, MBD2, DCAF12L2, RNF215, PALM3, RRN3, ZNF41, HSP90AA1, MOCS3, NFE2L1, KIAA0513, PRKACA, NDN, TXNDC16, SNAP29, PARVB, CACNA1F, NAPB, QPCTL, LOC122526780, GPR173, GLOD4, MAGEH1, RIMS4, RAB39B
Column: elife-70779-fig8-data2.xlsx-Raw_enrichment_results-Unnamed_1473
Caption: of the adjusted p-value of each term. See also Figure 8—source data 1 and **Figure 8—source data 2**  Enrichment results of the genes in the consensus module (colored ‘turquoise’)

Paper: PMC9005191 (part 118 of 167)
